Paper: PMC5865872
Gene lists read by software from the paper's tables and supplementary files (Rummagene). Names were converted to human gene symbols, whatever the organism studied; row order is not kept.

Column: mmr-16-05-7405.nxml--Genes_in_chromosome_21
Caption: KEGG pathways altered in AF from DS fetuses associated with genes on chromosome 21 (**Table IV**)  Common Kyoto Encyclopedia of Genes and Genomes pathways involved with genes in chromosome 21 and amino fluid metabolites from Down syndrome fetusesPFKLPDE9A, GARTFTCDABCG1GIRK1ATP5J, ATP5O, NDUFV3, UBE2G2SOD1ATP5J, ATP5O, NDUFV3, SOD1
Genes (5): ABCG1, FTCD, KCNJ3, PFKL, SOD1
